Gene lists read by software from the paper's tables and supplementary files (Rummagene). Names were converted to human gene symbols, whatever the organism studied; row order is not kept.

Genes (6): C3, C7, C5, C2, C6, C4A
Column: 10393_2022_1612_MOESM1_ESM.docx-5-Model
Caption: Supplementary file1 (DOCX 38 KB)

Paper: PMC9573858
